Gene lists read by software from the paper's tables and supplementary files (Rummagene). Names were converted to human gene symbols, whatever the organism studied; row order is not kept.

Genes (1882): RNASET2 TSC22D2 MS4A4A PSMB9 HNRNPUL1 ZNF281 ATF3 ATP8B4 ECHS1 CCL20 EHD1 SERPINF1 CST7 MXD1 MKKS MAFF UGCG PLAUR FFAR2 SCN9A LIMS1 AHNAK BAG3 FAM107B NAP1L1 PNP BRI3 SUB1 ANXA1 EMC7 RPS9 GTF2B C11orf21 HCLS1 HMGB2 ITPRIP NRG1 UBC NAMPT GIMAP4 PTGER4 CFD SKIL RRP12 CHMP3 MOB1A TPM1 RPL38 SLC36A4 ARID5A PDE4DIP HSPB1 SELENOP MPP1 OSM TIPARP RHOB MT2A BMP2K ATP6V1B2 CAPZA2 CCL3 DEGS1 REEP5 SAP18 PTX3 SLC25A6 TMEM179B LY96 HLA-B RPS7 CD74 SPP1 AVPI1 VTI1B EMP3 USP36 COLGALT1 SPHK1 IFI35 HLA-DPA1 ATP6V0B SERPINA1 DBI DYNC1I2 AHR CANX NAAA CDKN1C TTC3 CDC42 ABCA6 TALDO1 H3-3B CD164 FCGR3A LAP3 RASSF4 RPL18 NCF1 CAPZB CCDC152 RPL36A UPF2 CXCR4 SMCO4 PGD AREG MYL3 SLC1A3 VAMP5 SLC24A4 SERP1 ANXA11 B3GNT5 NAA38 MGST1 TNNI3 DDX3Y TUBB4B NFAT5 CD86 CD99 RGCC CALM1 ZNF503 TTN BIN1 PMP22 CRYL1 PPA1 TNFSF12 TUBA1A CD52 CDC42EP2 COX4I1 MTHFD2 ISG20 NBPF26 DCK VMO1 TSPYL2 BCAP31 PNPLA2 TOP1 TNFAIP2 ITGA4 HSPA5 SLC25A44 SNRPD2 LTB TNF SERPINH1 C1D PSMA3 EID1 GATM NOCT BNIP3 CALM2 TPT1 INTS6 ELMO1 LAIR1 PTK2B PDIA4 UPP1 ROMO1 POLR1H PDE4D RUNX1 CDK2AP2 TYROBP MYO5A RIN2 CXCL12 IL13RA1 SERPINB1 FCER1G ZFP36L2 CNRIP1 COTL1 STAT1 CSTA HTRA1 ZNF302 PLAAT4 ITGAX PSMB8 SLC20A1 PTGES3 WSB1 MKNK1 EIF5B MYH9 COMMD3 A2M MFSD2A ADAM8 OTUD1 ADAP2 CPEB4 RACK1 MTSS1 NDUFV3 BCAT1 NUMB TREM2 RB1 SLC7A7 HLA-DMA VEGFA ACTB CDC42SE1 FMN1 FNIP1 GOLIM4 SULT1A1 TANK ATP6V1E1 PPIC PLD3 BRD2 SLIRP EIF5A CD68 CD59 AMD1 RXRA OGFRL1 PRR13 DNAJC15 ECM1 CALU SORL1 CD300LF SSB SCAMP2 C5AR1 DDX3X LPP MRPS21 TCOF1 GCA GNG10 SRD5A3 C5AR2 PLEKHG2 SNRPB2 PRDX3 TNFRSF10B CLIC2 ST13 TREM1 STK10 CFL1 IGSF21 NABP1 DNAJC8 CLCF1 ASPH LEPROT IFNGR1 RASGRP2 TNFRSF1A ENTPD1 TXNIP RBM47 TSPAN14 HLA-DQB1 DRAM2 MYD88 MGST3 ETV5 GBP2 CYBA MARCO RPS11 ANPEP NDUFA2 FAU GNG2 RAP2B TP53BP2 ADAM9 YBX3 PPP1CA ADAM28 TRAPPC5 GRINA GPR155 LHFPL2 CXCL1 DPEP2 NSUN6 AGO2 RIN3 ABRACL HLA-DPB1 UBA52 PLXDC2 HPS1 LYN SLC66A3 CAPNS1 IL18 TNNC1 RAB27A STING1 PPP1R15A MT-ATP6 SLC38A2 CLN8 PRDM1 RANBP2 PLA2G7 AQP9 DNAJA1 THBD ELOVL1 ISG15 EGR1 TSPO RNH1 RTF1 HNRNPD SSR4 PET100 ZNF267 SRPRB EEF1A1 SLC16A10 IRAK2 MAPKAPK2 EIF3L S1PR4 AKR1C3 PPCS TIPE2 CD151 NDFIP1 ADA TNFSF10 IFI6 PLEKHF2 FTH1 WDR74 CRTAP RAPH1 HPSE DMXL2 FCN1 SERPINB8 PSMB10 ARL6IP1 RNF181 TNFAIP3 CAMK1 USP3 SLAMF8 RAB5C RELB H2AJ RARA CXCL8 WARS1 PLBD1 FUS FNTA PIK3IP1 UCP2 SH3BGRL HES1 RNASEK RAC1 NISCH ELL2 KLF4 FBP1 NADK SGK1 NUFIP2 SCAND1 HHEX TRAF3IP3 TGFBR2 CHCHD2 TMED9 ATP6V1D MRFAP1 CSF2RA APIP EMC4 PNRC1 HSPH1 TFRC IFI16 EDEM1 PURB EIF3A MERTK PLAAT3 SPN MAPK7 TACC1 INSR ICAM4 S100A9 STX10 MYL2 KCNK6 APBB1IP SLC2A6 IER5 CREBL2 ZFP36 NRP2 NMI MAN1A1 EDF1 NFE2L2 OSCAR COX7A2 SNN MANF CES1 ENSA APMAP PPIB HSP90AA1 NINJ1 BIRC3 F13A1 KCNE3 PFDN5 AOAH RGS19 ERP29 UBE2S MT-ATP8 TTYH3 IFITM1 PIM3 ANAPC16 MAP4K4 LILRB1 SERTAD1 BAIAP2 TM9SF2 GK CITED2 ARPC5 ENY2 IQGAP1 RND3 OLR1 TKT TNIP1 CDKN1A RPS13 DYNC1H1 AKR1B1 VPS37B TNS3 RCSD1 LAPTM4A TUBB TECR TMEM230 FPR3 GPAT3 PLD4 MEF2A ATOX1 VNN2 SATB1 RPL28 FYN COX7C NDUFB2 PLTP SLC25A5 CBR1 ARL14EP IER5L FMNL1 VKORC1 SUMO3 DNAJA4 NET1 PHLDA2 FGFR1 PIK3AP1 CTSZ NDUFB11 EIF4A3 FPR1 C19orf38 ARPC2 TMCO1 ERN1 ITGB5 BLVRA POLR1F SRGN CLU RENBP YWHAB PSMA4 TWF1 DPP7 RILPL2 PPM1F FNDC3A LILRB2 NDUFB7 KCNE1 NDUFA13 LTA4H UQCR11 PRPF38B EIF4A2 ADM PLSCR1 MNDA EGR3 KCTD12 HAPSTR1 TMEM14C HLA-F GPR35 MAP4 EIF3K TMEM126B CPM NIBAN1 CD81 SLC5A3 TMEM258 RSRP1 PABPC4 MEF2C USP53 HNRNPU COX7A1 CD37 CSF1R TPRA1 RPL41 MICOS10 PHPT1 HINT1 HEXA H3-3A CLTB CD209 RPSA MCEMP1 DENND5A TMEM167A PSMB3 REL ADI1 UQCRB DDX5 CYFIP2 AIMP1 TESC NR4A3 MARCKS UBAC2 C1QC MIF ZC3HAV1 DNAJB6 NUP214 AIF1 DAAM1 TMEM123 ARL2 GK5 SELENOH SEPTIN11 PSMD7 FAM110A MT-CYB ARHGAP18 WTAP SNX3 SIGLEC10 CYTIP HEXB PDE4A VSTM1 HLA-DRB1 ACTA1 MT1X BCL2A1 GBP1 SIRPB1 PRDX1 SLCO2B1 FKBP5 ATF4 PRMT2IP CD14 LSM3 DARS1 CLIC1 MAPKAPK3 ARPC1B CEBPB NFAM1 PELI1 SAV1 ITPR2 NDUFB1 ITGAL FEZ2 ORMDL2 RABGEF1 STK17B SLC11A1 GLS PCBD1 CXCL2 S100A8 GLRX GABPB1 NKTR FILIP1L EAF1 ACSL1 KLF9 CFLAR LILRB5 UQCC3 TIMP1 COX7A2L GPR183 CCND3 CTTNBP2NL ANXA5 APOBEC3A MKNK2 TCEAL8 HSPA8 SYTL1 TRPS1 GABARAP HNRNPA1 TAMALIN PLP2 CLEC10A CEBPD VOPP1 MYLIP FCGR2A SERPINB9 CCNL1 IRF1 STX7 CLEC12A LRRC25 TCEAL4 SLC9A9 ACTC1 CD300A RGL1 PLAGL2 CLEC9A TRABD UBE2L6 LTBR CARD16 SRP14 NCF4 CMKLR1 NFKBIA TLE5 FKBP1A C19orf53 EPB41L2 TOB1 HK3 SEC62 SOD2 WWP1 SLC39A8 NLRP3 SDCCAG8 PLXND1 RAB14 CREM DPYSL2 SNX10 TCIRG1 PLIN2 CYCS SOCS1 HMGB1 DUSP1 IL23A SLC31A1 MRPL20 WASHC4 HSP90B1 POU2F2 SCLT1 H2AX SCPEP1 LY86 CD79B RBMS1 EIF4E2 HMGA1 CD53 ESD CAP1 NDEL1 TRMT6 HERPUD1 FN1 N4BP2L2 CLEC5A HLA-DQA2 SEPTIN9 BTG3 EEF1G CKAP4 DOCK8 UNC119 ADGRE2 IFITM3 YBX1 ZBTB7A MAPK6 MRPL57 COPS9 NAIP PDCL3 NHERF1 CYFIP1 DUSP5 ADISSP JUNB RPL30 COX5A STX11 AKR1A1 STAB1 MMP14 SLC31A2 FTL LYPD3 NTAN1 TGFBI HLA-DMB PDIA3 JUND CMTM6 NDUFB3 NEU1 CD36 TYMP IRF7 TAGAP NENF GNPDA1 DNAJB1 RASSF5 UBXN4 PEBP1 MYL12A NDUFC1 RPS10 MED13L RPL27A SNX9 TMEM205 KMO H1-0 UBE2R2 SPRED1 PSMA6 OGDH CCDC50 LMAN1 H2AZ1 ICAM2 SEM1 ABHD5 RNASE1 STMN1 ECE1 GRN YWHAH CHST15 IRF2BP2 CASP1 GAS6 DOK2 HEXIM1 TPM4 IER3 CLTC SHKBP1 RNASE2 BHLHE40 S100A11 UQCC2 LIMD2 BCL6 TXN JUN TXNDC17 PPIF CD84 DIPK2A CH25H SRP9 CLEC7A TMEM37 LILRA5 PRKACB FKBP2 ZBTB16 TCHH PARP1 TOM1 STX4 CTSD CYB5D1 RHOA CD163 RNASE6 KCTD20 DCTN3 CDCP1 PGLS ME1 CAMK1D TMA7 SERPINB6 RNF13 RAB32 SLC8A1 RPL3 ITSN1 CSK MRPL14 CCL4L2 NXF1 GYPC TRIB1 MRPL23 PLK3 MORF4L1 HPGDS ASGR1 RBPJ MT-ND5 TNFAIP8 GIMAP1 HBEGF MPEG1 PEA15 SNX6 GNB2 FOSB SUPT4H1 TMSB4X SDC3 RPL19 CCL13 PFN1 GNG5 NAA20 LIPA DEK C6orf62 BCL3 TTC14 CCNH VCAN CD302 ACOD1 UBB CCL8 GPR65 ZNF331 ATRAID SSH2 SRSF2 SMIM15 TMEM109 SCARB2 MTMR11 IFITM2 SERINC1 JOSD1 NOPCHAP1 GSTK1 WDR36 PDLIM2 SH3BGRL3 CHMP2A LAMTOR1 C9orf72 ARF5 ARL8B ENO1 DSTN GPR132 HSPA1A RPL35 DOT1L ID2 ATP6V1F LRRK2 RPL11 DOK3 BASP1 SMIM20 MITF SLC4A7 DNTTIP2 RPS17 RBM8A PKIB PRMT2 GSTO1 ATP1B1 TNFSF13B NDRG2 SYNGR2 AKIRIN2 TMEM70 EREG RNF149 PDE4B DDT CYP1B1 LRRFIP2 IFNAR1 SYAP1 UBE2D1 ERICH1 HSPA1B SRGAP1 MCOLN1 ARPC3 ACTR2 UBE2L3 MAP1LC3B PPT1 SRSF7 MX2 FCGBP TNNT2 ICAM1 FOSL2 NBDY CMTM3 P2RY14 ZYX SLC25A19 TMSB10 MYL6 DSE GCH1 TNFSF9 AXL GPRIN3 SSBP1 NDUFC2 NR4A2 USP15 PAPSS2 SDC4 IGF1 NFIC LMNB1 KLF6 TSPAN33 PMAIP1 GCC2 YWHAE OXSR1 CAB39 RBBP6 GFRA2 UTRN MRPS24 PER1 HLA-DRB5 GPR34 LRRFIP1 ZMAT2 FGL2 FCAR ATP6V1G1 MEFV MEGF9 SRA1 TBC1D8 VIM LPXN PSMA7 HSPA6 CHP1 TMEM176B DNAAF9 HNRNPA0 PNPLA8 RNF19B MAT2A GPNMB MT-CO2 GOLGA4 PLAU PGAM1 ZFAND2A IDH1 TPPP3 GAPDH NRP1 SLC7A5 NAPRT BTG1 PGK1 CTNNB1 MT-CO1 UQCRC1 MT-ND1 CTSH TUBB6 SNX18 ARIH1 ENG DHRS7 GTF3C6 CFP CD1C HLA-DOA POLD4 BACH1 C3 SORBS3 RPL13A NAF1 CIITA MATK BST1 CNIH4 PTPN6 TNS1 SOCS3 ETF1 RAB24 RAB7B TIMM17B ACAA1 EIF4G2 GBP5 PPP1R10 LAMP2 SMCHD1 SPINT2 CORO1A ICAM3 CRIP2 DUSP23 PABPC1 CELF2 SERPING1 SLC40A1 PCGF5 TNFRSF1B OAZ1 AP2A2 NFKBIZ KIAA0513 MAFB COXFA4L3 CAPZA1 EPS15 GLMP HK1 HCST ATP13A3 TCN2 POLR2F MAP2K3 AKAP13 COX14 SLC2A3 EPB41L3 FRMD4B SLC1A5 SVIL BLNK COX7B CD48 MICOS13 PDIA6 RAB20 PTPRC TRMT112 IGFBP4 CNPY3 LSM5 CCL4 RPS19 COX6C RTN4 CFAP97 MCL1 FOXO3 MOB3A PRDX2 RPS26 SPI1 HSD17B12 MRPL51 MB NR4A1 ETV3 EMP1 HLA-A RPS18 ATP6V0E1 CD4 SLC39A10 TCAP LIMA1 OAS1 ABL2 PRKCB RDX CORO1C ADGRE1 G6PD UQCRH CSTB PPDPF RAB13 LSM4 P2RY13 HLA-E TRAF1 VMP1 THAP2 NFKBID CCDC69 PIK3R1 INSIG1 CALR ASGR2 MRPL34 QKI PRSS23 ARL6IP5 SASH3 PTP4A2 TBC1D9 CHIC2 ZNF22 DDAH2 LYVE1 RPL17 LMO4 ZNF385A FABP5 MPHOSPH8 SIGLEC1 TAF7 RASSF3 NUCKS1 FOSL1 B4GALT5 FLT1 EHBP1L1 LPL FUCA1 TM2D2 DNAJB4 CHKA PTMA DENND4C CSRNP1 UBL5 HAVCR2 SFMBT2 ITPRIPL2 CTSA ISCU SHOC2 SUPT5H BTF3L4 TUBA1C PKM CPPED1 YIPF4 H4C3 COX5B MFSD1 AP2A1 DDIT3 PLEK TMBIM1 SELENOT HMGN1 ERH GNG11 SEC14L1 NEDD9 DST DAD1 SNCA LILRA2 ARL5B CIMAP1B PPP4R2 RABGAP1L ELOB PTAFR OSTF1 SSR1 FOLR2 ROGDI CHD9 ATP1B3 COMT LPCAT2 S100A10 HLA-C CNBP IL1A HMOX1 CD69 RPS8 DYNLRB1 TMED2 RPL39 TMEM106A PSME2 MYADM FKBP3 PNISR GPCPD1 SLC25A37 SDS SRSF3 LMNA IL2RA SAT1 MARCKSL1 TSPAN4 GLIPR1 LST1 MYO1G SERPINB2 THBS1 CTSS EIF5 ACAP2 TMEM50A PNN RAP1B MAP3K8 MT-ND2 RPL31 RGS1 ANXA2 FPR2 IRF8 MRPL18 GADD45B ARHGAP5 BAZ1A SERPINE1 AP2S1 ARL3 DSC2 EGFL7 HPCAL1 CD55 ANKRD28 TIMP2 BIN2 SLA DCAF12 DAB2 PARVG ALDH1A1 UQCR10 MAP2K1 PARK7 SLC25A3 LAT2 SELL ITGA5 GPX3 CSF3R NFIL3 RBM3 SLC7A8 CLEC2B BTG2 ITGB2 PILRA TTC1 PECAM1 CHID1 SPAG9 POLR2A LGALS2 NDUFS5 SELPLG B2M SNX2 SERF2 RAPGEF2 COX20 CHCHD1 SOD1 YWHAZ SH3BP2 SOX4 PTPRE C1QB UQCRQ POLR2L NACA AKAP9 TPP1 HNMT HECA DYNLL1 NDUFA1 RBKS MS4A7 RNF7 EIF3J BCAS2 TAP1 EIF4A1 HSBP1 PHLDB1 GPSM3 FNIP2 EIF4E SARAF MBD2 ITM2B SEPTIN7 CLEC4G BLVRB HSPE1 NFKBIE MMP19 FAM20A ARHGAP6 TET2 MGLL ARL4C TCEAL9 RGS2 CREG1 IVNS1ABP HAS1 LCP2 DNPH1 AFF4 UNC93B1 RHOC DEPTOR LAMTOR4 PSAP YPEL5 BST2 ANKH MGST2 GNAI2 JAML CD44 AGTRAP TMEM147 LYZ SLFN11 NFKB1 SFT2D1 NCF2 LDHB SIDT2 ATP2B1 CKLF MGAT4A CCL18 IL1B UBE2J1 CRYAB PHLDA1 MT-ND4L SELENOK SLC43A2 MT-ND3 EIF6 PSMC4 ZFAND5 MAF VPS29 PTPMT1 CXCL16 LGALS9 NDUFB8 REV3L MTHFS IGSF6 TGIF1 VSIR NPC2 CRADD MID1IP1 TMEM14B FOXP1 BUD31 PTGS2 RCAN1 NDUFAB1 LILRB4 PLAC8 ADORA3 CUX1 RAC2 STK4 EIF1 ANKRD12 RALGDS TNFAIP6 RAB31 LDLR PSMA2 ABI2 MTPN RPS6 NUDT1 CTSL FGR CDA FLNA CWC15 PARVB HSPD1 HIF1A POLG2 RNF145 AP1B1 CD83 APOC1 RPL4 PEAK1 NDUFB4 NOP10 GMFG LSP1 LFNG PTPN1 BHLHE41 CHMP1B CD33 SPPL2A CST3 TUBA1B MMP9 PDK4 SHTN1 CRIP1 CAPG LITAF ETS2 RPLP1 TPM3 SCP2 CLTA EIF2AK4 MPC2 PAG1 LGMN DIAPH1 EPHX1 PRP4K DHRS9 CXCL3 MYO9B CYRIA MYO1F OSTC CPVL NDUFS8 ZFHX3 TRMT1 CD82 VSIG4 GLUD1 MRC1 STOM RSBN1L P4HA1 SDC2 NFATC1 DUSP2 LAPTM5 GABARAPL1 ABI3 GPR84 CACYBP GLUL MAMDC2 RASGEF1B TMEM154 SESN1 MS4A6A NKG7 BID ATP6V0C NOTCH2 DUSP4 COLEC12 C1orf54 RBX1 GLA P2RX4 SAMSN1 TUBA4A B4GALT1 DENND10 NDUFA3 AP2M1 RNF213 HMGN2 NDUFS6 HSP90AB1 EIF3M EZR NDUFA11 RPS27L DES HK2 FOLR3 SNRPF CYTH4 SH3GLB1 PA2G4 ANXA4 GEM PDGFB LGALS1 TNIP3 RPN2 ACTN4 RPL7A IL1RN NPM1 CARD19 CHST2 C1orf162 WLS FCGRT CDH23 GYG1 FRMD4A RPL10 RNF130 ZEB2 APOE TXNDC12 FAM13A NASP ID3 GPBP1 S100A12 CD9 TSC22D1 EEF1B2 CDKN2D GSN ADAM17 CHCHD7 ATG2A S100A6 ZC3H12A BLOC1S1 TCF4 ARHGAP22 RTN3 JMJD1C TAGLN2 PYCARD MSR1 ACP5 EMB ALOX5AP QSOX1 CHD2 LRP1 UBXN11 RNF144B SQSTM1 PDXK CD93 MLEC BANF1 FCGR1A RETN TIMM8B ZNF703 AFF1 HLA-DRA STXBP2 ABHD12 CLK1 FAM53C OST4 AMPD2 SLC25A4 LAMP1 OCIAD1 DRAP1 RGS10 NDUFB9 RPS20 ARRDC3 RIOK3 LTC4S FBXL5 NPL HCK MRPL41 ALCAM PDLIM1 PFKFB3 IER2 CAST PLEKHO1 IRF2 SPCS3 ATP6V0D1 UQCC5 S100A4 ADD3 LGALS3 ARID5B WAC ANAPC11 COX8A SCIMP RIPK2 LSM6 RAN FCER1A METRNL GNS PEPD RYBP C1QA METTL9 SMIM7 YWHAQ IFI27L2 CCR1 RELT PRELID1 SPCS2 NEDD8 SEC61G ADGRE5 ETV6 ATG3 AAK1 TMPO KLF2 RPLP0 SDHC GPBAR1 CSNK2B SF3B5 NME2 RPL18A SNAPIN BEX4 KRTCAP2 TMEM59 POLE4 FCHO2 DPY30 MYL12B GSTP1 FGD4 YME1L1 C2 LAMTOR5 NOL7 BNIP3L EVI2B FOS SH2D3C NUPR1 PCF11 RAB10 TCEAL3 RGS18 FXYD5 JARID2 TRA2B TSC22D3 SFPQ CALM3 RPL7 LILRA1 PTMS SPCS1 IL10 CD300C ANKRD37 EEF2 LCP1 SAMHD1 TRAM1 CX3CR1 RSRC2 SIPA1L1 TM6SF1 COX6A1 GTF2H5 CKS2 IRAK3 IFI30 ZFP36L1 JDP2 GAPT LYST NBN LAMTOR2 COX6B1 TCF7L2 PHACTR1 PPP1R15B FABP4 CYBB HIGD2A LPCAT1 CDKN1B G0S2 TMT1A CCRL2 GRK6 SPATA13 FSCN1 HIPK2 SRGAP2C LY6E ZBTB38 QPCT NICOL1 PSMB1 ELF1 IK DUSP6 EFHD2 PRMT9 RPS24 CCL2 G3BP1 RBP7 EIF3F MSRB1 CLEC4A XBP1 PTTG1IP EIF1B IQGAP2 GRK2 ARL4A MIDN SDHD ZNHIT1 NFKB2 TES FXYD6 TMBIM4 CHD1 RHOG IRS2 EIF2S2 MBOAT7 GNAS RHOH CCDC186 CLEC4E SP110 AIDA COPE GIMAP7 GNA13 CISD3 COXFA4 EEF1D PSME1 WAS FCGR2B HLA-DQA1 CD300E POMP DNAAF1 PRAM1 APPL1 AGFG1 SDCBP CTSC RANBP1 TLR2 CCND2 SPATS2L VASP NUDT3 IL1R2 ACOT9 HES4 MGAT1 LPAR6 TMBIM6 GPX4 MTF1 TRAPPC2L GADD45GIP1 APLP2 VNN1 C3AR1 RPL8 CDC42EP3 KRT10 APOBR CTSB ABCA1 CD1E GLIPR2 KLF10 EPS8 PDLIM7 ASAH1 TNFRSF14 GALM GLO1 PSMB4 SRSF11 OLFML2B TMEM170B ACSL5 VAT1 ARHGDIB KYNU TMEM176A CD63 GRB2 SCN1B H1-2 CYSTM1 VAMP8 SEMA4A CASP4 TRAPPC1 EGR2 TMOD3 ACTG1 KDM6B CPD ALDOA TBC1D14 ATP1A1 DDIT4
Column: 12967_2024_5983_MOESM7_ESM.xlsx-Table_S15-Unnamed_6

Paper: PMC11702085 (part 2 of 2)
